Gene lists read by software from the paper's tables and supplementary files (Rummagene). Names were converted to human gene symbols, whatever the organism studied; row order is not kept.

Genes (35): AAR2, ACBD7, ASNS, ATAD2, BRIP1, BUD31, C1orf52, CCNB1, CCNDBP1, CDC20, CDC25C, CDKN1A, CEBPG, CIT, COA4, DNMT1, EIF4EBP1, ESPL1, FREM2, GREB1, KPNA2, LRRC58, PHLDA3, PTBP1, PTPN13, RABGAP1, RAD54B, SAP30BP, SCD, SDHAF2, SEMA3C, SGK3, SLC1A4, SLC3A2, SRSF8
Column: mmc4.xlsx-Sheet2-8-azaguanine_Method_TMT_Cell_line_MCF7

Genes (19): ABCA12, CCNDBP1, CDC20, CDC25C, CDKN1A, COA4, DHFR, FAS, NDC80, PHLDA3, PLK1, PPM1D, SPC24, SPC25, STOM, TNFRSF10A, TP53, TYMS, UBE2C
Column: mmc4.xlsx-Sheet2-Floxuridine_Method_TMT_Cell_line_MCF7

Genes (476): ABCA12, ABCB6, ACKR3, ADAM15, ADD1, ADGRG1, AIF1L, AIFM2, AKAP5, ANKRD39, ANKRD50, ANLN, ANXA4, APEX1, APOL2, APP, ARID4A, ARVCF, ASCC3, ASF1B, ASNS, ATP6AP1, ATR, ATXN7L3B, AURKA, AURKB, BAG1, BAIAP2L1, BAK1, BARD1, BAX, BBC3, BCAP31, BCAS1, BCL2L1, BIRC5, BOD1, BRAT1, BRIP1, BST2, BTBD2, C12orf43, C18orf32, C1D, C1orf21, CA12, CA8, CACNA2D1, CAMKK2, CAPN2, CASK, CASP2, CASZ1, CBX4, CCDC12, CCDC88C, CCNA2, CCNB1, CCND1, CD63, CD82, CD99, CDC25C, CDC26, CDC42BPG, CDC7, CDCA3, CDCA5, CDCA8, CDK4, CDKN1A, CDV3, CEBPB, CEP170B, CEP55, CETN3, CGGBP1, CHAF1A, CHAF1B, CHCHD1, CHCHD5, CHD1L, CHRAC1, CHURC1, CKS1B, CLDN3, CLGN, CLIC3, CMBL, COA4, COA5, COA7, CROT, CTSL, CXXC5, CYBA, CYFIP2, CYP4F11, DAG1, DCUN1D5, DDB2, DHCR24, DHFR, DLGAP5, DNAJB2, DNAJC8, DNAJC9, DNMT1, DPYSL4, DTWD1, DTX3L, DYNC2I2, DYNC2LI1, ECT2, EEF2K, EFEMP1, EFHD1, EI24, EIF2AK3, ELAPOR1, ELF2, ELF3, ELP2, EMSY, ENDOG, EPB41L1, EPCAM, EPHB3, EPHX1, EPS15L1, EPS8L2, ERAP1, ERH, ESPL1, EXOSC10, EXOSC9, FAM193B, FAM3C, FANCA, FANCD2, FANCI, FAS, FBXL6, FBXO21, FBXO22, FDFT1, FDXR, FEN1, FIBP, FPGS, FREM2, FRG1, GAMT, GBE1, GDF15, GFRA1, GLS2, GLUL, GM2A, GMNN, GNA12, GOLM1, GPRIN1, GREB1, GRHL2, GSTM4, GTF2E2, GTF3C1, GTF3C2, GTF3C3, GTF3C4, GTSE1, GXYLT1, HELLS, HK2, HLTF, HMCES, HMGB3, HMMR, HMOX1, HSD17B12, HSD17B7, HSPA4L, HSPA5, ICAM1, IFIH1, IFRD1, IFT22, IFT56, IFT57, IGSF3, IKBIP, IMPA2, INCENP, INIP, IQGAP3, IRF6, IRF9, ISCU, ISG15, ITGA3, ITPKC, JUNB, KANK2, KCTD3, KIAA1143, KIAA1217, KIF20A, KIF20B, KIF22, KIF2C, KIF4A, KIFC1, KIN, KNSTRN, LAMP1, LCOR, LIAT1, LIMK2, LPCAT3, LRPAP1, LRRC45, LRRC58, MAF1, MAFG, MAP1LC3B, MAP7D3, MAPRE3, MARCKSL1, MARVELD2, MASTL, MAZ, MBD4, METTL1, METTL16, MFAP3, MICALL1, MIS18A, MIS18BP1, MKI67, MLF2, MNX1, MOSPD2, MPV17L2, MSH2, MSH3, MSH6, MYBL2, NACC2, NCAM2, NCAPD3, NCAPG2, NCAPH2, NCEH1, NDC80, NDRG1, NEU1, NME7, NOLC1, NOTCH1, NRCAM, NTHL1, NUB1, NUCB1, NUDCD2, NUF2, NUSAP1, OAS3, OBI1, ORC2, ORC5, ORC6, PAIP2, PANK1, PARP1, PARP12, PARP14, PARP9, PET100, PFKFB2, PGR, PGRMC2, PHLDA3, PHLDB1, PI4K2A, PINX1, PITPNM1, PKIB, PLEKHA6, PLOD2, PLOD3, PLSCR1, PLXNB2, PML, PMS1, POF1B, POLA1, POLA2, POLB, POLD1, POLD4, POLE, POLE3, POLE4, PPM1D, PPP3R1, PRC1, PREX1, PRIM1, PRIM2, PRKAR1B, PROM2, PRORP, PSAT1, PSD3, PSTPIP2, PTPN13, PTPRF, PTPRS, PUS7, PUS7L, RAB30, RABAC1, RACGAP1, RAD17, RAD18, RAD54B, RAP2B, RARA, RB1, RBMS1, RBPJ, RBPMS, RETSAT, RFC1, RFC2, RFC4, RFC5, RFK, RHOD, RHPN2, RIF1, RMI2, RNASEH2A, RNASEH2B, RNASEH2C, RNF114, RPUSD2, RRM2B, RTN2, RUNDC1, SACK1B, SACK1H, SACS, SAP30, SAPCD2, SCIN, SEC22A, SERINC1, SERINC3, SERPINB8, SEZ6L2, SFN, SGSM3, SH3BGRL, SKA1, SKA3, SLBP, SLC19A2, SLC27A2, SLC29A2, SLC30A1, SLC35F6, SLC39A6, SLC3A2, SLC4A7, SLC6A14, SLC7A5, SMAD3, SNX18, SORT1, SPC24, SPC25, SPDL1, SPIN1, SQSTM1, SREBF1, SRP14, SRP9, SSNA1, STAP2, STAT1, STAT3, STAU2, STEAP3, STMN2, STMN3, STOM, STX3, SUMO3, SURF2, SYTL1, SYTL4, TACC1, TACC3, TAF6L, TANC1, TAP1, TBC1D9, TCAF1, TCEAL1, TCEAL4, TFAP2C, TFDP1, TFF1, THYN1, TIGAR, TIMELESS, TIPIN, TK1, TM9SF3, TMC4, TMEM33, TMEM63B, TMEM68, TNFAIP8, TNFRSF10A, TOP2A, TOR3A, TP53, TP53I3, TPD52L1, TPX2, TRAF4, TRAPPC6A, TRIM21, TRIM5, TRIT1, TRMT6, TRPS1, TSPAN13, TTC19, TTC9, TTK, TTYH3, TXNRD1, UBE2C, UBE2L6, UBE2S, UBTF, UHRF1, UNG, UXS1, VAMP8, VAPA, VRK1, WDHD1, WDR4, XPC, XRCC5, XRCC6, XTBD1, YIPF3, ZC2HC1A, ZCRB1, ZFP36L2, ZFYVE1, ZHX2, ZMYM2, ZMYM3, ZNF385A, ZNF467, ZNF618, ZNF703, ZNF830, ZNHIT6
Column: mmc4.xlsx-Sheet2-Nutlin_Method_TMT_Cell_line_MCF7

Genes (873): AAMP, AATF, ABHD5, ACADSB, ACAT1, ACBD7, ACSF3, ACTR1A, ACTR6, ACYP1, ADAM17, ADD1, ADH5, ADNP2, AFF4, AGA, AGK, AGPAT1, AGRN, AIF1L, AIFM1, AK1, AKAP5, AKAP8L, AKR7A2, ALCAM, ALDH4A1, ALDH5A1, ALDH6A1, ALDH7A1, ALDH9A1, ALKBH1, ALMS1, AMFR, AMMECR1, ANAPC5, ANKHD1, ANKLE2, ANKRD11, ANKRD46, ANLN, ANXA4, ANXA6, ANXA9, AP4B1, AP5Z1, APEH, APOBEC3B, APPBP2, APPL2, APRT, ARID4B, ARNT, ARRDC1, ASAH1, ASB6, ASNS, ASXL2, ATAD2, ATAT1, ATG101, ATOX1, ATP6V1E1, ATP6V1G1, ATP6V1H, AURKA, AURKB, B3GNT2, BAG3, BAHD1, BAIAP2L1, BANF1, BANP, BASP1, BAZ1A, BAZ2A, BBX, BCAM, BCAS2, BCAT2, BCL2, BCL3, BCORL1, BDH1, BLM, BLVRA, BLZF1, BNIP3, BRAP, BRD2, BRMS1, BROX, BRPF3, BSG, BTBD1, BTN2A1, BUD31, C1D, C1orf21, C2CD3, CABLES1, CAST, CBLL1, CBX2, CBX4, CBX6, CCDC174, CCDC186, CCDC59, CCNA2, CCNB1, CCNC, CCND1, CCND3, CCNDBP1, CCZ1, CD151, CD47, CD63, CD81, CD9, CDC123, CDC20, CDC25B, CDC26, CDC34, CDC50A, CDCA8, CDK5RAP1, CDK5RAP2, CDKN1A, CDV3, CEBPB, CEBPG, CELSR1, CELSR2, CENPE, CENPH, CENPN, CENPQ, CENPU, CEP250, CEP85, CFL1, CGREF1, CHD6, CHD8, CHID1, CHMP4C, CHPF, CHURC1, CIB1, CINP, CIRSR, CIZ1, CKAP2, CKS1B, CKS2, CLDN3, CLDND1, CLGN, CLK2, CLK3, CLN5, CLU, CMC2, CMC4, CNOT8, CNPY4, COA3, COA5, CORO1B, CORO7-PAM16, COX5A, COX5B, COXFA4, CRYL1, CSAD, CSDE1, CTBS, CTH, CTNNB1, CTSA, CTSB, CTSD, CUEDC2, CWC25, CWF19L2, CYB5R3, CYP51A1, CYTH2, DAG1, DBI, DCAF13, DCAF15, DCAF7, DCPH1, DDX24, DDX49, DDX56, DECR1, DENR, DHDDS, DHRS1, DHRS2, DHX38, DHX40, DLGAP5, DNAJA1, DNAJA4, DNAJB1, DNAJB14, DNAJB2, DNAJB4, DNAJB6, DNAJC5, DNASE2, DNPEP, DOHH, DPAGT1, DPP7, DRAP1, DSTN, DUSP11, EAPP, ECD, ECT2, EDRF1, EEA1, EFEMP1, EFHD1, EIF1AD, EIF2AK1, EIF3C, ELAPOR1, ELF2, ELF3, ELL, ELOVL5, ENDOG, ENO1, ENSA, EPHB3, EPHX2, EPS15L1, ERBB2, ERICH1, ESPL1, ETNK1, ETV3, EXT2, EZH1, FAM114A2, FAM204A, FANCG, FAU, FBRS, FBXO11, FBXO21, FBXO28, FBXO6, FBXO7, FBXW11, FBXW8, FCF1, FDFT1, FEM1B, FIS1, FKBP3, FNIP1, FOXP4, FREM2, FRS2, FUCA1, FUCA2, FUNDC2, FYCO1, GAA, GABPB1, GALNS, GATAD1, GBP2, GCLM, GDAP2, GDF15, GFRA1, GGH, GLA, GLE1, GLG1, GLOD4, GLRX2, GLRX5, GM2A, GMFB, GMNN, GNAS, GNL3L, GNS, GON4L, GPATCH2, GPD1L, GPN1, GPS2, GPT2, GRHL1, GRN, GRPEL2, GSE1, GSTK1, GSTM3, GSTM4, GSTO1, GSTZ1, GTF2B, GTF2H2C, GTPBP2, GUSB, GZF1, H1-0, H1-3, H1-4, H1-5, H6PD, HACD2, HBP1, HDAC3, HDGFL3, HECTD1, HELB, HELLS, HERPUD1, HEXA, HEXB, HIBADH, HINT1, HINT2, HIPK1, HK2, HLA-A, HLA-C, HLTF, HMGCL, HMGCS1, HMGN2, HMGN4, HMGXB3, HMMR, HMOX1, HSD17B11, HSP90AA1, HSP90AB1, HSPA1B, HSPA4L, HSPA6, HSPA8, HSPB8, HSPH1, IBTK, ICAM1, ICE1, IDUA, IFI30, IFIH1, IFRD1, IFRD2, IFT46, IFT57, IGSF3, IK, IKBKG, INCENP, INTS2, IPO8, IQGAP2, IRF6, IRGQ, IRX2, IRX5, ISOC1, ITFG2, ITPKC, IVD, JADE2, JAK1, JMJD1C, JMJD6, JUNB, JUND, KANSL3, KAT5, KAT7, KATNIP, KBTBD2, KBTBD4, KBTBD7, KCTD10, KCTD5, KCTD9, KDM1B, KDM2A, KDM4A, KDM4B, KDM5A, KDM5B, KDM5C, KEAP1, KIAA1217, KIDINS220, KIF1B, KIF20A, KIF20B, KIF22, KIF2C, KIN, KLF16, KLHDC10, KLHDC2, KLHL11, KLHL42, KNSTRN, KPNA2, LAMB1, LAMC1, LARP1B, LGALS1, LGALS3BP, LHPP, LIMA1, LIMK2, LIN37, LIN54, LIPA, LMTK2, LONP2, LONRF2, LRIF1, LRRC58, LRRC8A, LSM12, LSM6, LTV1, LZTS2, MACIR, MACROD1, MAD2L1BP, MAEA, MAFG, MAFK, MAGED1, MAN2B1, MAN2B2, MANBA, MAP1LC3B, MAP3K7, MARCHF5, MARCKSL1, MAVS, MBD4, MCCC2, MCL1, MCRS1, MDK, MED13, MED17, MED21, MED31, MED6, MEF2D, METTL5, MEX3C, MFAP3, MIER3, MINPP1, MIS18A, MKI67, MKKS, MKLN1, MKRN1, MLF2, MLX, MNAT1, MORF4L1, MORF4L2, MPP7, MTMR2, MTO1, MYBL2, MYL12A, N4BP2L2, NAA20, NAA50, NACC2, NAF1, NAGA, NAGLU, NARF, NBR1, NCAM2, NCAPG2, NCOA2, NCOA3, NDUFB1, NDUFB11, NDUFB9, NEBL, NENF, NFKBIB, NGDN, NGRN, NIBAN1, NOL11, NOL7, NOM1, NOMO1, NOMO3, NOPCHAP1, NOSIP, NPC2, NPEPL1, NPRL3, NQO2, NRBF2, NRCAM, NSUN5, NUBPL, NUCB1, NUDCD2, NUFIP1, NUFIP2, NUSAP1, OBSL1, ODF2, OGFOD1, OPA3, ORC6, OS9, OXA1L, P2RX4, P4HA2, PAF1, PALLD, PAPOLG, PARD6B, PARK7, PARP4, PBLD, PCBD2, PCCB, PDRG1, PET100, PET117, PEX11B, PFDN4, PFKFB3, PGLS, PHF1, PHF20L1, PHLDA2, PHLDA3, PIAS1, PIP5K1A, PJA2, PKIB, PLBD2, PLD3, PLEKHO2, PLK1, PMF1, PMS2, PNMA1, POLD4, POLR1A, POLR2A, POLR2C, POLR2G, POLR3C, POLR3F, POLR3K, POM121C, POMP, PPIC, PPM1D, PPM1G, PPM1H, PPT1, PRC1, PRDX2, PREPL, PRIM2, PRKACA, PRMT2IP, PRPF18, PRR14L, PSMB4, PSMB7, PSMC3IP, PSMD12, PSMD6, PSME1, PTPRF, PTPRK, PXMP2, PYROXD1, PYROXD2, QSER1, R3HCC1L, RAB13, RAB1B, RAB25, RAB30, RAB3D, RAD18, RAD51B, RAD51C, RAD54B, RAE1, RANBP1, RAP1A, RAP1GAP, RBM23, RBM24, REXO4, RIF1, RINT1, RIOK2, RIOK3, RLF, RMI1, RMND1, RMND5A, RNASEH1, RNASET2, RNF168, RNF169, RNF181, RNF187, RNF25, RPP21, RPS27A, RPS29, RPS6KA5, RRN3, RRP36, RSL24D1, RWDD1, RXRB, S100A13, S100A6, S100A9, SACK1B, SACK1D, SACK1G, SAP30BP, SBNO1, SCD, SCPEP1, SCRN2, SDC4, SDE2, SDHAF4, SEC14L1, SELENBP1, SEMA3C, SENP5, SERINC3, SERPINB8, SERPINH1, SETD5, SETX, SFXN2, SGSH, SH3BGRL, SH3BP4, SH3BP5, SHCBP1, SHKBP1, SIAE, SIKE1, SIN3B, SIRT6, SIRT7, SIVA1, SKA1, SKA2, SKA3, SLBP, SLC1A4, SLC25A10, SLC25A24, SLC25A29, SLC25A4, SLC29A2, SLC35A4, SLC35B2, SLC3A2, SLC44A2, SLC4A7, SLC7A1, SLC7A2, SLC7A5, SLU7, SLX9, SMARCD1, SMTN, SNAPC3, SNAPC4, SNRNP48, SORL1, SORT1, SOX13, SPAG5, SPATS2, SPDEF, SPDL1, SPIN1, SPRYD3, SPTY2D1, SQLE, SQSTM1, SREBF1, SRI, SRR, SRSF8, SRXN1, STARD7, STEEP1, STMN2, STRADA, STX7, STYX, SUCLG2, SUPT20H, SUPT4H1, SUPT5H, SUPT6H, SYF2, SYNJ2, SYTL4, TACC1, TACSTD2, TAF11, TAF1C, TAF6L, TAF7, TAF9, TBC1D5, TBC1D7, TBX2, TCAF1, TCF3, TDG, TDP2, TERF2IP, TFAP2A, TFF1, TFIP11, TGIF1, TGS1, THOC7, TIMELESS, TIMM13, TIMM9, TIPIN, TM7SF2, TMC4, TMED8, TMEM109, TMEM131, TMEM179B, TMUB2, TNFRSF10A, TNIP2, TNRC18, TOB1, TOP3A, TOPBP1, TOX4, TP53, TPD52, TPI1, TPP1, TPX2, TRIM11, TRIM23, TRIM27, TRIM37, TRIM41, TRIP12, TRMT112, TRPC4AP, TRUB2, TSC22D3, TSEN34, TSPAN13, TSPAN31, TSPYL1, TSR2, TTC17, TTF1, TTK, TUBD1, TUFT1, TUT1, TXN2, TXNDC9, TXNL4B, TXNRD3, TYW2, UBE2A, UBE2B, UBE2E1, UBE2L3, UBE2S, UBE2T, UBN1, UBR3, UGDH, UGT2B15, URGCP, USP22, USP38, VAMP3, VAMP5, VAMP8, VKORC1, VPS72, VRK3, WDR6, WDR74, WDR83, WNK2, XRCC3, YPEL5, YY1AP1, ZBTB1, ZBTB11, ZBTB21, ZBTB33, ZBTB35, ZBTB4, ZBTB40, ZBTB41, ZC3H13, ZC3H6, ZC3H8, ZCCHC9, ZER1, ZFAND5, ZFAND6, ZGPAT, ZKSCAN1, ZKSCAN4, ZMYM1, ZNF106, ZNF146, ZNF217, ZNF24, ZNF277, ZNF281, ZNF3, ZNF451, ZNF460, ZNF622, ZNF629, ZNF646, ZNF771, ZNF813, ZNHIT1, ZNHIT3, ZNHIT6, ZSCAN25, ZWINT
Column: mmc4.xlsx-Sheet2-Bortezomib_Method_TMT_Cell_line_MCF7

Genes (375): AAMP, AAR2, ABCB6, ABCD1, ABCG2, ACAD10, ACBD6, ACBD7, ADD1, ADD3, ADIPOR2, ADRM1, AIF1L, AIFM2, AKAP1, AKAP5, ALCAM, ALDOC, ANKRD40, ANLN, ANXA6, APBB2, APOL2, ARB2A, ARHGAP35, ASB6, ASNS, ATP2A3, ATP6AP1, ATP6V0D1, ATRX, AURKA, B3GNT2, BAIAP2L1, BCAS3, BCL3, BCL9L, BIRC5, BLVRA, BRIP1, BTN2A1, BUB1B, C1orf21, C1orf226, C5orf22, C9orf78, CA8, CABLES1, CAMK1D, CAP2, CASP2, CBX2, CCDC174, CCDC50, CCDC88C, CCNA2, CCNB1, CCND3, CCNDBP1, CCS, CDC25C, CDC34, CDC7, CDCA3, CDCA8, CDK5RAP2, CDKAL1, CDKN1A, CDV3, CELSR1, CEP55, CGN, CHD6, CKAP2, CKB, CLASP1, CMC4, CMIP, CMSS1, CMTR2, COA4, CRADD, CRELD2, CRYL1, CSTA, CTC1, CTH, CXXC5, CYBA, CYP4F11, DCXR, DDB2, DDX24, DEPTOR, DGAT1, DHFR, DHX38, DLGAP5, DNAL1, DNMT1, DOCK1, DPH5, DST, DTWD1, DYNC2I2, DYNC2LI1, EFEMP1, EHBP1, EIF1AD, EIF5, ELF1, ELF3, ELL, ELP2, ELP4, ENGASE, EPHB3, EPHX1, EPS15, EPS15L1, EPS8, ERC1, EVL, FAM111B, FAM120C, FAM168A, FAS, FBXL17, FBXO6, FDXR, FHIP2B, FLNB, FOXO3, FOXRED2, FREM2, FSCN1, GATA3, GBP2, GCC1, GCLM, GDF15, GDPD3, GFRA1, GLUL, GMNN, GPAM, GREB1, GRHL1, GRHL2, GRIP1, GSTM4, H1-2, H1-4, HELLS, HELZ2, HEXIM1, HLA-A, HMGXB3, HMOX1, HPDL, HSP90AA1, ICAM1, IFI30, IFT74, IGSF3, INCENP, IRF6, IRF9, ISG15, ISYNA1, ITPK1, ITPKC, JUNB, KBTBD6, KBTBD7, KCTD5, KDM4B, KIF13A, KPNA2, KRI1, L1CAM, LAD1, LDHD, LGMN, LIAT1, LRBA, LRCH1, LRRC41, LRRC58, LSR, LTBP1, LTBR, LUC7L, LYPD3, MAGI1, MAP1LC3B, MASTL, MBOAT7, MEF2D, MEN1, MGAT1, MGMT, MINK1, MIS18BP1, MKI67, MPP7, MYBL2, NAT1, NBEA, NCAM2, NDC80, NDRG2, NEBL, NEU1, NFKB2, NHSL1, NME7, NOSIP, NOTCH1, NR2F2, NRCAM, NT5C2, NUBPL, NUFIP2, NUSAP1, NXF1, PANK3, PARD3, PDLIM7, PDSS2, PFKFB2, PGM1, PGR, PHF1, PHGDH, PHLDA2, PHLDA3, PITPNM1, PKIB, PKP3, PKP4, PLCB4, PLEKHA5, PLEKHA6, PLEKHA7, PLEKHO2, PLK1, PLOD2, PNMA1, PNP, PPM1H, PREX1, PRIM1, PRKCE, PRR36, PSAT1, PSMB10, PTBP2, PTBP3, PTGR1, PTPN13, PTPRF, PTPRK, QKI, QPRT, R3HDM1, RAB30, RAB31, RABGAP1, RAD54B, RALGPS2, RAP1A, RAP1GAP, RAP2B, RBPMS, RETSAT, RFTN1, RFX7, RHOF, RHPN2, RMI2, RNF114, RPL37, RRM2, S100P, SACK1B, SACK1G, SACK1H, SACS, SAP30BP, SDCBP, SEMA3C, SERINC3, SFN, SFXN2, SH3BGRL, SHANK2, SIL1, SIN3B, SIPA1L1, SIPA1L3, SIRT1, SIRT2, SIRT7, SKA1, SKA3, SLC12A7, SLC16A3, SLC30A1, SLC39A6, SLC3A2, SLC4A2, SLC7A5, SMAD3, SMAP1, SMARCC1, SMG6, SMTN, SMYD3, SNIP1, SPATA20, SPATS2L, SPC25, SPIN1, SQSTM1, SSNA1, STAU2, STOM, SULT1A4, SUPT5H, SVIL, SYTL1, SYTL4, TACC3, TACSTD2, TANC2, TBC1D5, TBC1D9, TDRD3, TERF2IP, TK1, TMLHE, TNFRSF10A, TOP1, TP53, TP53I3, TPD52L1, TPX2, TRAF4, TRIM3, TRIP6, TRPS1, TSPYL1, TTK, TUBA4A, TUT1, UBE2C, UGDH, UHRF1, UNC13D, USP11, UVRAG, WASF1, WWP1, WWP2, XPC, ZBTB43, ZC3H11A, ZCCHC10, ZGPAT, ZHX2, ZNF609, ZNF703, ZNFX1, ZNRF1
Column: mmc4.xlsx-Sheet2-Topotecan_Method_TMT_Cell_line_MCF7

Genes (27): ACKR3, AURKA, AURKB, BIRC5, CDCA2, CDCA8, COA4, DLGAP5, EFHD1, GFRA1, GTSE1, INCENP, KIF20A, KIFC1, KPNA2, MKI67, MTUS1, NUSAP1, PLK1, PRC1, RMDN2, SHCBP1, SMTN, SPDL1, TOP2A, TPX2, YBX2
Column: mmc4.xlsx-Sheet2-Vincristine_Method_TMT_Cell_line_MCF7

Genes (37): AGRN, ALKBH2, ANLN, ASNS, ASPM, BCAS1, BNIP2, CCP110, CEP55, CIT, DPYSL5, ERBB2, FAR1, FASN, KIF11, KIF14, LAMA5, MAGED1, MTHFD2, NIBAN1, PHGDH, POP5, PSAT1, PTK2B, RRAGC, S100P, SDHAF2, SLC1A4, SLC38A1, SLC7A1, SLTM, SORL1, SORT1, TOP2A, ZFAND5, ZNF146, ZNF460
Column: mmc4.xlsx-Sheet2-8-Azaguanine_Method_TMT_Cell_line_A549

Genes (259): AHNAK2, AK1, AKAP8L, ANLN, ASPM, ATAD2, ATP6V0D1, AURKA, B4GAT1, BCAS1, BCL2L1, BCL2L12, BRCA1, BUB1B, C19orf53, CASP2, CCDC137, CCNB1, CCND1, CD82, CDC20, CDC26, CDCA3, CDCA5, CDCA8, CDKN1A, CENPF, CEP55, CHAF1A, CHAF1B, CHCHD2, CIT, CMBL, COX17, CRABP2, CRIP2, CYFIP2, DDB2, DDX56, DHFR, DHRS7, DHX37, DIMT1, DNMT1, DPYSL4, EEF2K, EPS8L2, ERCC6L, ESPL1, FANCD2, FANCI, FAR1, FAS, FBXO22, FDXR, FLVCR1, FRMD8, GALNT1, GCA, GEN1, GINS1, GM2A, GNL2, GNL3L, GTPBP4, H1-10, H1-2, H1-3, H1-4, H1-5, HELLS, HJURP, HLTF, HMGA1, HMMR, HRAS, HSPA4L, IBTK, IKBIP, IMPA2, IQGAP3, IRS2, ISG15, ITPKC, JUNB, KCTD15, KCTD3, KIF11, KIF14, KIF15, KIF23, KIF2C, KIF4A, KIFC1, KNSTRN, KPNA2, LHPP, LIMA1, LLPH, LTBP1, MAD2L1, MAPRE3, MAPT, MARCKS, MASTL, MAZ, MCM2, MCM4, MCM5, MCM6, MCM7, MDC1, MICALL1, MKI67, MSH6, MTHFD2, MTPN, MTUS1, MYO5C, NCAPG, NCAPG2, NCAPH, NDC80, NEO1, NOPCHAP1, NR2F2, NSA2, NTHL1, NUF2, NUSAP1, OAT, OBI1, PANK1, PBK, PBX1, PHPT1, PIAS1, PKMYT1, PLK1, PNO1, POLA1, POLA2, POLD3, POLE, POLE3, POLE4, PPP2CB, PRC1, PRIM1, PRIM2, PYCARD, RACGAP1, RAP2B, RBKS, RBM14, RBM4, RETSAT, RFC1, RFC4, RHBDF1, RIF1, RMI2, RPL10, RPL10A, RPL12, RPL13, RPL18, RPL18A, RPL21, RPL22L1, RPL24, RPL26, RPL26L1, RPL27A, RPL29, RPL3, RPL32, RPL34, RPL35, RPL36, RPL36A, RPL37A, RPL4, RPL7A, RPL9, RPS11, RPS17, RPS18, RPS19, RPS25, RPS27, RPS28, RPS3, RPS7, RPS8, RPS9, RRM2, RRM2B, RRP36, S100P, SDAD1, SEC62, SF3B5, SFN, SIRT2, SKA1, SLBP, SLC1A5, SLC30A1, SLX9, SMC2, SMC4, SMPDL3B, SORT1, SPAG5, SPC24, SPC25, SPRYD4, SSNA1, STAT3, STMN2, TACC3, TAP1, TBC1D2, TBL1X, TEX30, TIGAR, TIPIN, TK1, TM7SF2, TMA16, TMED9, TMEM63B, TONSL, TOP2A, TP53, TP53I3, TPX2, TRAF4, TRIM3, TRUB1, TTK, TUFT1, TYMS, UBE2C, UBE2H, UHRF1, UNG, USP28, VAMP8, WDHD1, WDR74, WRN, ZFAND5, ZHX2, ZNF385A, ZNF706, ZWILCH, ZWINT
Column: mmc4.xlsx-Sheet2-Floxuridine_Method_TMT_Cell_line_A549

Genes (421): ABHD14B, ADA, AHDC1, AHNAK2, AK1, ALDH4A1, ALKBH2, ALKBH4, ALMS1, ANLN, ANXA4, APAF1, APOL2, APOO, ARL8A, ASAH1, ASPM, ASS1, ATAD2, ATP6V0D1, ATR, ATRIP, AURKA, AURKB, BAG3, BAX, BCAS1, BCCIP, BCL2L1, BRAT1, BRCA1, BUB1B, CA12, CAMK1D, CASK, CASP2, CBR3, CBX4, CBX5, CCDC90B, CCNB1, CD55, CD82, CDC20, CDC26, CDC73, CDCA3, CDCA8, CDKN1A, CENPF, CENPH, CENPO, CENPU, CEP170B, CEP55, CEP85, CGN, CHAF1A, CHAF1B, CHCHD2, CHD1L, CHD3, CHRAC1, CHTF18, CIT, CKS1B, CKS2, CLYBL, CMBL, COBLL1, CORO1B, CRABP1, CRIP2, CROT, CSTA, CTSB, CTSD, CWF19L1, CYFIP2, CYP4F11, DCAKD, DCUN1D5, DDB2, DHFR, DHRS1, DHRS7, DIAPH3, DLGAP5, DNAJB2, DNAJC5, DNAJC8, DNAJC9, DNMT1, DNTTIP1, DPYSL4, DSC2, DSN1, ECT2, EI24, ELAC2, ELF1, EML2, EPB41L1, EPCAM, EPHB4, EPHX1, EPS8L2, ERAP1, ERBB2, ERCC6L, ESPL1, EZH2, FAM76B, FANCD2, FANCG, FANCI, FAS, FBXO11, FBXO22, FDFT1, FDXR, FEN1, FLVCR1, FRG1, FRMD8, GAA, GABPB1, GALE, GAMT, GBE1, GEN1, GINS1, GINS3, GINS4, GIT1, GM2A, GNA13, GNAQ, GNPDA1, GPD1L, GPX8, GRN, GTF2A1, GTF3C1, GTF3C2, GTF3C3, GTF3C4, H1-5, HAGH, HAT1, HAUS6, HELLS, HIRIP3, HLTF, HMCES, HMGB2, HMGB3, HMMR, HRAS, HS1BP3, HSD17B12, HSDL2, HSPA4L, HSPB1, HSPB8, ICE2, IGSF3, IKBIP, IMPA2, INCENP, ING2, INTS9, IQGAP3, IRS2, ISCU, ISG15, ITGA3, ITGB4, ITM2B, ITPKC, JMJD1C, KCTD15, KCTD3, KIAA1143, KIF11, KIF14, KIF15, KIF20A, KIF23, KIF2C, KIF4A, KIFC1, KLF16, KNSTRN, KNTC1, KPNA2, L3MBTL2, LAMB1, LAMB2, LAMP1, LGALS3BP, LIN37, LIPA, LPCAT3, LRPAP1, MACROD1, MAD2L1, MAN2B1, MAPRE3, MARCKSL1, MASTL, MBD3, MCM2, MCM3, MCM4, MCM5, MCM6, MCM7, MDC1, METTL16, MFAP3, MICALL1, MIDEAS, MISP, MKI67, MLF2, MND1, MSH2, MSH6, MSI2, MTPN, MTUS1, MYO6, NADSYN1, NARF, NASP, NCAPD3, NCAPG, NCAPG2, NCAPH, NCAPH2, NCS1, NFIB, NHERF1, NME1, NOLC1, NOPCHAP1, NPEPL1, NR2F2, NUDT1, NUF2, NUSAP1, OAT, OBI1, OCLN, OGFOD1, OPTN, ORC5, P4HA2, PANK1, PAPOLG, PBK, PBXIP1, PHF23, PHLDA2, PHPT1, PHYH, PI4K2A, PKMYT1, PLK1, PMF1, PML, PODXL, POLA1, POLA2, POLD1, POLD2, POLD3, POLE, POLE3, POLE4, PPM1A, PPP2CB, PRC1, PRCP, PRIM1, PRIM2, PRKAB1, PRKAG1, PRPF3, PSAP, PSMB10, PSPH, PYCARD, QSER1, RAB3D, RABL2B, RACGAP1, RAP1GAP, RAP2B, RB1, RBKS, RBPJ, RETSAT, RFC1, RFC2, RFC3, RFC4, RFC5, RHBDF2, RHOB, RIF1, RNASEH2A, RNASEH2B, RNASEH2C, RNF13, RPS27, RPUSD2, RRAGC, RRM2B, RYBP, SAAL1, SASS6, SCARB1, SCD5, SDC4, SDHAF2, SF3B5, SFN, SGSH, SH2D4A, SH3BGRL, SHCBP1, SIAE, SIN3A, SIRT2, SKA1, SKA3, SLC16A3, SLC1A5, SLC27A1, SLC30A1, SLC35F6, SLC43A2, SMARCC1, SMC2, SMC4, SMCHD1, SMPDL3B, SPAG5, SPC24, SPC25, SPDL1, SSNA1, STAT3, STMN2, STOM, STX6, SURF2, SUZ12, TACC3, TANGO2, TAP1, TBC1D2, TBL1X, TCEAL3, TCIRG1, TEX30, TGFBRAP1, TIGAR, TIPIN, TK1, TLE3, TM7SF2, TMA16, TMEM106B, TMEM63B, TMOD2, TMPO, TMTC3, TONSL, TOP2A, TOPBP1, TP53, TP53I3, TPX2, TRAF4, TRIM26, TRIM3, TRMT6, TSPAN6, TSR1, TTK, TTYH3, TYSND1, UBE2C, UBE2H, UBE2S, UBE2T, VAMP8, VPS13C, VRK1, WDHD1, WRAP53, WRN, WWP1, XPC, YBX3, ZFAND5, ZHX2, ZMYM2, ZMYM3, ZNF146, ZNF217, ZNF277, ZNF385A, ZNF644, ZNF830, ZNHIT6, ZWILCH, ZWINT
Column: mmc4.xlsx-Sheet2-Nutlin_Method_TMT_Cell_line_A549

Genes (457): AAMP, ABCC5, ABCG2, ABL2, ACAP2, ACTR6, ACYP1, ADAM9, ADIPOR2, AFF4, AKR1C3, ALCAM, ALDH3A2, ALDH7A1, ALG6, ALKBH2, AMBRA1, ANKLE2, ANKRD39, AP5S1, AP5Z1, APPBP2, AQR, ARHGAP27, ARHGEF18, ARID4B, ARRB1, ASAP2, ASPM, ATG101, ATP6V1E1, ATP6V1H, BAG3, BAIAP2, BAZ2A, BCAR1, BCAS1, BICD2, BLZF1, BRAP, BSDC1, BTBD1, C19orf47, C1orf198, CA12, CAT, CCDC174, CCDC186, CCNB1, CCND1, CCNH, CD55, CDC123, CDC26, CDC34, CDCA3, CDK17, CDK5RAP2, CDK7, CDKN1A, CDKN1B, CELSR1, CENPE, CENPF, CETN3, CFAP36, CHCHD2, CHCHD5, CHEK1, CHMP2B, CHPF2, CHURC1, CIB1, CMIP, CNNM3, COA5, COX5A, COX5B, CRABP2, CRIPT, CRNKL1, CRTC1, CSNK1E, CTBS, CTH, CTSA, CTSC, CTU1, CYB5R1, CYFIP2, CYTH1, CYTH2, DBI, DCAF13, DCAF7, DCTN6, DDA1, DDRGK1, DDX24, DDX56, DECR2, DHDDS, DNAJA1, DNAJB1, DNAJB4, DNAJB6, DNAJC21, DNASE2, DPCD, DPH1, DYNC1H1, EAPP, ECD, EDRF1, EIF1, EIF2AK1, EIF5, ELL, EPCAM, EPHX1, ERBB2, ERCC6L, FBXO11, FBXO2, FBXO28, FBXO38, FBXO7, FBXW11, FKBP10, FUCA1, FZD6, GALNS, GCLC, GDAP2, GGA2, GGH, GLA, GLE1, GLG1, GLRX5, GLUL, GM2A, GNS, GOLM1, GPN1, GPN3, GRB2, GTF2B, H1-0, H1-10, H1-2, H1-3, H1-4, H1-5, HADH, HELB, HERPUD1, HEXA, HEXB, HID1, HK1, HK2, HMGB2, HMGB3, HMGCS1, HMGN1, HSD17B4, HSP90AA1, HSPA1B, HSPA6, HSPB1, HSPB8, HSPH1, IBTK, IDH2, IFRD1, IFT20, IGHMBP2, ITFG2, ITPKC, JAK1, JMJD1C, JOSD2, JUNB, KAT2A, KCTD10, KCTD3, KCTD5, KCTD9, KDM2A, KEAP1, KIAA1191, KIAA1217, KIAA1671, KIF1B, KIN, KPNA2, LAMA5, LAMB2, LAMC1, LARP4, LDAF1, LGALS8, LGMN, LHPP, LIN37, LIPA, LTBP1, MAEA, MAGED1, MALT1, MAN1B1, MANBA, MAP1LC3B, MAP2K1, MAP7D1, MAPRE3, MARCKS, MCCC2, MCEE, MED15, MED17, MED25, MED31, METTL5, MIEN1, MINPP1, MKKS, MKLN1, MKRN1, MKRN2, MLF2, MLKL, MLPH, MLX, MNAT1, MORF4L1, MORF4L2, MRPL11, MRPL40, MTERF4, MTFP1, MTHFD2, MTPN, MYH14, MYO1E, NAA20, NAA50, NAMPT, NBR1, NCAPH, NDRG1, NFKBIB, NFRKB, NFU1, NIBAN1, NMD3, NOA1, NOL3, NOMO1, NOMO3, NOPCHAP1, NOSIP, NOTCH3, NPC1, NPC2, NR2C1, NR2F2, NR3C1, NRBP1, NRCAM, NT5DC2, NUDCD2, OAT, OGFOD1, OS9, OSBPL2, P4HA2, PC, PCGF5, PDCL, PDLIM7, PDSS2, PELO, PFKFB3, PHLDA2, PHRF1, PIP5K1A, PJA2, PLEKHO2, POLR2C, POLR2G, POLR3C, POLR3D, POLR3F, POLR3K, POMP, PPP2CB, PPT1, PRAF2, PRKACA, PRKACB, PRPF18, PSMB3, PSMB4, PSMB7, PSMC4, PSMC5, PSMD8, PTGR1, PTP4A1, PTPMT1, PVR, PYCR2, PYROXD1, RAB3D, RABGEF1, RAD18, RB1CC1, RBKS, RBM19, RBM24, RBM42, RHOB, RHOF, RHPN2, RINT1, RIOK2, RIOK3, RNASET2, RNF114, RNF181, RNF187, RNF25, ROMO1, RPL24, RPL29, RPS18, RPS25, RPS27A, RPS29, RPS9, RPTOR, RRAGA, RREB1, RRN3, RRP36, RTKN, S100P, SACK1D, SACK1G, SACK1H, SAMHD1, SAP30BP, SCP2, SDE2, SEC14L1, SERPINH1, SF3B5, SH3BP4, SH3BP5, SHKBP1, SIAE, SIN3B, SIRT2, SLBP, SLC12A2, SLC1A4, SLC38A1, SLC38A2, SLC39A14, SLC7A6OS, SLU7, SMTN, SNAPC3, SORT1, SPATS2L, SPC24, SPC25, SPDL1, SQSTM1, SREBF1, SRR, SRSF5, STARD7, STMN2, STX8, SUPT4H1, SUPT5H, SYF2, TAF2, TAF7, TGS1, TIMM13, TIMMDC1, TK1, TMEM131, TMEM230, TNFRSF10A, TNIP1, TOB1, TP53, TP53BP2, TPX2, TRAPPC1, TRAPPC2L, TRAPPC5, TRIM11, TRIM26, TRIP12, TRIP6, TRMT1, TRMT61B, TRPC4AP, TSC22D1, TSEN34, TST, TTC13, TUFT1, TXN2, TXNDC9, UBE2A, UBE2C, UBE2E1, UBE2E2, UBE2G1, UBE2H, UBE2R2, UBE2S, UBE2T, UBR2, UBR3, UBXN6, USP38, VPS37B, VPS53, VRK3, VTI1B, WBP2, WDR54, WFS1, WWC1, XXYLT1, YPEL5, ZFAND5, ZFAND6, ZGPAT, ZMYM3, ZNF106, ZNF277, ZNF460, ZNF622, ZNF629, ZNF646, ZNHIT1, ZNHIT3, ZYX
Column: mmc4.xlsx-Sheet2-Bortezomib_Method_TMT_Cell_line_A549

Genes (179): ABCD1, AHNAK2, AK1, ANLN, ASPM, ATAD2, AURKA, BAX, BBX, BCAS1, BRCA1, BUB1B, CCNB1, CCND1, CCND3, CDC20, CDC26, CDCA3, CDCA5, CDCA8, CDKAL1, CDKN1A, CENPE, CENPF, CENPH, CENPO, CEP55, CHAF1A, CHAF1B, CHCHD2, CHEK1, CIT, CKS1B, CMBL, COX17, CYFIP2, DDB2, DHFR, DIAPH3, DLGAP5, DNMT1, DPYSL4, EIF4A2, EML2, EPS8L2, ERCC6L, ESPL1, FANCD2, FANCG, FANCI, FAS, FBXL17, FBXO22, FDX1, FDXR, FRMD8, GEN1, GINS1, GINS4, GM2A, H1-2, H1-3, H1-5, HELLS, HJURP, HMGB2, HMMR, INCENP, IQGAP3, ISG15, ITGB4, KCTD15, KDM4B, KIF11, KIF14, KIF15, KIF20A, KIF23, KIF2C, KIF4A, KIFC1, KNSTRN, KPNA2, LGALS3BP, MAD2L1, MAN2B1, MASTL, MCM2, MCM3, MCM4, MCM5, MCM6, MCM7, MKI67, MND1, MSH6, MTUS1, NADSYN1, NCAPG, NCAPG2, NCAPH, NFIB, NR2F2, NRCAM, NTPCR, NUF2, NUSAP1, OBI1, PBK, PHPT1, PKMYT1, PLK1, POLA1, POLA2, POLD3, POLE, PRC1, PRIM1, PRIM2, PTBP2, RACGAP1, RBKS, RETSAT, RFTN1, RHBDF1, RHBDF2, RIF1, RRM2, RRM2B, S100P, SACK1D, SF3B5, SFN, SHCBP1, SIAE, SIRT2, SKA1, SKA3, SLC1A4, SLC43A2, SMARCC1, SMC2, SMC4, SMPDL3B, SPAG5, SPC24, SPC25, SSNA1, STMN2, STOM, TACC3, TBC1D2, TBL1X, TCEAL3, TEX30, TIGAR, TIPIN, TK1, TM7SF2, TMEM63B, TONSL, TOP2A, TP53, TP53I3, TPX2, TRAF4, TRIM3, TTK, TTYH3, UBE2C, UBE2T, UHRF1, VAMP8, WDHD1, WWOX, XPC, ZNF385A, ZWILCH, ZWINT
Column: mmc4.xlsx-Sheet2-Topotecan_Method_TMT_Cell_line_A549

Genes (189): ABCB6, ADIPOR2, ALG2, ALKBH7, ANKMY2, ANXA3, ARL6IP4, ARRB1, ASPM, ATAD2, ATAD2B, ATF2, BBX, BCAS1, BMS1, BNIP2, BOLA1, CA12, CA8, CAPN2, CBX5, CCDC137, CCDC59, CCNB1, CD44, CDC20, CDC26, CDC42EP4, CDCA8, CDH1, CELSR1, CFDP1, CGN, CHAF1A, CHCHD2, CHD6, CHMP1B, CKS1B, CORO1C, COTL1, CRABP2, CRIPT, CSRP1, CTBS, DDX27, DDX49, DDX54, DHFR, DNASE2, DNMT1, DYNC2I2, EDF1, EHBP1, ERBB2, FAM133B, FANCG, FCF1, FKBP8, FOXP4, FTH1, FZD6, GABARAPL2, GBP2, GLA, GLG1, GLS, GNG5, GOLIM4, GSTCD, GTF2I, H1-2, H1-3, H1-4, H1-5, HAT1, HELLS, HMGA1, HMGB3, HMGCS1, HMMR, HSPB8, ICE2, IMPA2, JUNB, KANK2, KCTD3, KIF15, KIF20A, KIF20B, KPNA2, LGMN, LIN7A, LIPA, LPCAT1, LRRC58, MANBA, MAP1LC3B, MCM3AP, MND1, MTUS1, MYADM, MYH9, MYOF, NEDD1, NFKB2, NOC3L, NOTCH3, NR2F2, NRCAM, NSD1, ODF2, PDCD11, PDCD4, PDLIM7, PHLDA2, PLOD2, POC1B-GALNT4, PODXL, PPIF, PPIL2, PPM1L, PTK2B, PVR, R3HDM1, RAP1GAP, RBKS, RBM19, RBM28, RBM34, RBM47, RBPMS, RHOB, RPL22L1, RPS19BP1, RPS29, RRM2, RXRA, S100A11, SACK1D, SDC4, SDF4, SDHAF2, SERF2, SERPINB8, SF3B5, SFN, SHCBP1, SLC12A2, SLC38A10, SLC38A2, SMTN, SORL1, SORT1, SPDL1, SQSTM1, SREBF1, SSNA1, STX3, SUN2, SYNE2, TACC1, TACC2, TIPIN, TMED9, TNFRSF10A, TOB1, TOR3A, TPM4, TUBA1C, TUBA4A, TUBB, TUBB2A, TUBB4B, TUBB8, TUFT1, UBE2C, UBE2H, UBE2S, UPF3A, UTP20, UTP23, WWC1, ZCCHC9, ZCRB1, ZNF185, ZNF277, ZNF512B, ZNF746, ZYX
Column: mmc4.xlsx-Sheet2-Vincristine_Method_TMT_Cell_line_A549

Paper: PMC10859532 (part 1 of 3)
